Source: Rummagene, which extracts columns of genes from supplementary tables. Genes are given as human symbols even where the study used another organism, and not in the table's order.

Genes (71): ABCA13, ANXA3, ASAP1, ATP8B4, AZU1, BAG3, BEX4, BPI, CACNA2D3, CAMP, CD177, CD24, CD40LG, CEACAM6, CEACAM8, COL17A1, CPVL, CTSG, DEFA1, DEFA1B, DEFA3, DEFA4, ELANE, EPHX2, FOLR3, GPR183, H2AC18, H2AC19, H2AC20, H2AJ, H2BC21, HNMT, HP, KLRB1, LCN2, LRRC8C, LTF, MAP3K2, MMP8, MPO, MS4A3, MS4A7, MTRR, MYB, OLR1, OR4K15, PCOLCE2, PGLYRP1, PID1, PLA2G4C, PLSCR3, PRC1, PRTN3, PRUNE2, PTER, PTPN20, RETN, RETREG2, RNASE3, RRAGD, SIGLEC10, SLC2A5, SPDYE1, TACSTD2, TC2N, TCN1, TMEM204, TOP2A, TYMS, UHRF1, VAV1
Column: Data_Sheet_1.docx-1-Supplementary_table_2_the_log_FC_and_adjusted_P_value_of_identified_DEGs_in_GSE65391
Caption: Table 1 and the basic information of our test set, GSE49454 is shown in **Supplementary Table 1**  Click here for additional data file

Genes (73): AAAS, ACO1, ACTR1B, ANAPC7, APBB1IP, ARHGAP5, ASPM, ATXN7L3, BATF3, BIRC5, BRPF1, CA5B, CACNB3, CASC3, CBLL1, CDH2, CMTR2, DEFB125, DNAJC13, DOCK9, FADS1, HJURP, HLA-F, HMMR, KCNT1, KIAA0513, KIAA2013, KLF13, LDOC1, LEPROTL1, MED12, MMS19, MSN, MTF1, MYF5, MYOCD, NAT9, NDRG2, NEIL3, NIF3L1, NLRP14, NME7, NOL9, NRDC, OGA, OPRL1, P3H2, PAM16, PAQR7, PHF21A, PIWIL4, PMPCB, REV1, RHOC, RNF216, RSL24D1, SH3BP5L, SLC25A43, SPATA7, SPI1, STAT3, STX2, TMEM106C, TMEM131L, TMEM42, TRPC1, TRPM4, TTYH2, VIPR1, WDR31, ZC3H14, ZNF134, ZNF277
Column: Data_Sheet_1.docx-1-Supplementary_table_2_the_log_FC_and_adjusted_P_value_of_identified_DEGs_in_GSE65391_3
Caption: Table 1 and the basic information of our test set, GSE49454 is shown in **Supplementary Table 1**  Click here for additional data file

Genes (12): BIRC5, CEACAM8, CTSG, DEFA4, ELANE, LCN2, LTF, MMP8, MPO, PRTN3, RETN, TOP2A
Column: fmed-09-995103.pdf-3-Gene_symbol

Genes (10): BIRC5, CEACAM8, CTSG, DEFA4, ELANE, LCN2, LTF, MPO, RETN, TOP2A
Column: fmed-09-995103.pdf-4-Gene_symbol; fmed-09-995103.nxml--Gene_symbol
Caption: expression of the hub genes were identified on the basis of the TRRUST database (**Table 7**)  Key transcriptional factors (TFs) of hub genesCEBPESP1LEF1MYBRUNX1SPI1E2F1RELANFKB1

Genes (9): CEBPE, E2F1, LEF1, MYB, NFKB1, RELA, RUNX1, SP1, SPI1
Column: fmed-09-995103.nxml--Key_TF
Caption: expression of the hub genes were identified on the basis of the TRRUST database (**Table 7**)  Key transcriptional factors (TFs) of hub genesCEBPESP1LEF1MYBRUNX1SPI1E2F1RELANFKB1

Paper: PMC9754094
